Paper: PMC7577805
Source: Rummagene, which extracts columns of genes from supplementary tables. Genes are given as human symbols even where the study used another organism, and not in the table's order.

Column: crt-2020-140.nxml--Gene_nearby
Caption: 0.05 (Fig. 1A). The significant markers for the risk of NB are summarized in **Table 2**  Significant SNP loci associated with neuroblastoma on the GWASRPTNMRPS18BLRRC45KANSL1LARHGEF40IL15RAL1TD1ANO7LAMA5OR7G2(PARP8)SALL4NEUROG2
Genes (12): MRPS18B, LAMA5, NEUROG2, L1TD1, ANO7, RPTN, IL15RA, LRRC45, KANSL1L, ARHGEF40, OR7G2, SALL4
